Source: Rummagene, which extracts columns of genes from supplementary tables. Genes are given as human symbols even where the study used another organism, and not in the table's order.

Genes (11): FABP4 TNF IGF1 MYOG PDGFRA FOXO1 ADIPOQ MYOD1 MYF5 TGFB1 TRIM63
Column: cimb-46-00467.nxml-Table_1-Gene_Name

Paper: PMC11352917
